Paper: PMC11786353
Source: Rummagene, which extracts columns of genes from supplementary tables. Genes are given as human symbols even where the study used another organism, and not in the table's order.

Column: 13195_2024_Article_1612.nxml-Table_2-Protein
Genes (5): ACTN2, NSUN6, OLFML3, SIRPA, TIMD4

Column: 13195_2024_1612_MOESM1_ESM.xlsx-S1-EntrezGeneSymbol
Genes (936): A2M, A4GNT, ABO, ACOT8, ACP5, ACP6, ACSS3, ACTN2, ACVR1, ACYP2, ADAM19, ADAM23, ADAMDEC1, ADAMTS13, ADAMTSL1, ADCYAP1R1, ADGRB1, ADGRB2, ADGRD1, ADIPOQ, AGRP, AHSG, AKIRIN2, AKR1B1, AKT2, ALDH3B1, ALDH5A1, ALDOA, ALDOC, ALPI, ALPL, AMY1A, AMY2A, AMY2B, ANGPT2, ANGPT4, ANGPTL1, ANTXR2, ANXA11, ANXA2, AOC3, APCS, APOA1, APOA5, APOBEC2, APOBEC3G, APOF, APOM, ARF1, ARHGAP30, ARHGAP45, ARL11, ARL14, ARL2, ARL4D, ARL5A, ARRDC5, ART3, ASB9, ASGR2, ASNS, ASPA, ASPH, ASPRV1, ATE1, ATF5, ATF6, ATF6B, ATG4A, ATOX1, ATP1B1, ATRN, AZGP1, B2M, B3GNT2, B4GALT1, B4GALT2, B9D2, BAGE3, BAMBI, BCAT2, BCDIN3D, BGLAP, BIN2, BMP10, BMP4, BMP5, BMP6, BMP7, BPIFA2, BPNT2, BRSK2, BTD, BTN3A1, BTN3A2, C1GALT1C1, C1QC, C1QL3, C1QTNF1, C1RL, C1orf185, C3, C8G, CA3, CA6, CABLES2, CACNA2D3, CACNB3, CADM1, CADM2, CADM3, CALB2, CALCB, CALY, CAMKK1, CANT1, CAPG, CAPN13, CAPN9, CASQ2, CCDC134, CCK, CCL14, CCL15, CCL16, CCL18, CCL19, CCL2, CCL22, CCL23, CCL28, CCL5, CCN4, CCS, CD14, CD163, CD164L2, CD2, CD209, CD27, CD300A, CD320, CD46, CD55, CD58, CD5L, CD68, CD7, CD8A, CDC34, CDC42EP4, CDH13, CDH17, CDH8, CDKN3, CFC1, CFD, CFHR5, CFLAR, CGREF1, CHGA, CHGB, CHID1, CHL1, CHRD, CHRDL1, CHRDL2, CHRNB3, CHST11, CHST12, CHST15, CIMIP6, CISD1, CKMT2, CLCNKB, CLEC1A, CLEC3B, CLMP, CLSTN2, CLYBL, CMC4, CMTM4, CNOT9, CNPY3, CNPY4, CNTFR, CNTN4, COASY, COL28A1, COL6A3, COL9A3, COMMD1, COMTD1, COPS8, COQ10A, COQ6, CPLX1, CPLX3, CPZ, CR2, CRABP1, CREB3L4, CRELD1, CRH, CRHBP, CRIPTO, CRLF3, CRYBB1, CRYZL1, CSDC2, CSF1, CSMD1, CSMD2, CSRP3, CST4, CST8, CTHRC1, CTNNBIP1, CTSD, CTSG, CTSS, CTSV, CUTA, CXCL16, CXCL3, CXCL6, CXCL8, CYBC1, CYBRD1, DAG1, DAO, DBNL, DCT, DCTN6, DCUN1D1, DCUN1D5, DDHD2, DDOST, DDR2, DDRGK1, DEFB1, DEFB4A, DGKB, DIPK1C, DKK3, DLGAP4, DLK2, DMRTC2, DNAJB11, DNAJB12, DNAJC10, DNAJC18, DNM1, DPEP2, DPP6, DPYS, DPYSL5, DSC2, DSG2, DTD1, DUSP10, DUSP21, DUSP26, DUSP28, DVL2, EDN2, EFNA4, EFNB1, EFNB2, EIF2AK4, ELAPOR1, ELFN2, ELMO1, ELMO2, EMC10, EMC4, EMILIN3, ENG, ENPP6, ENTPD3, ENTREP1, EPHA1, EPHA10, EPHA2, EPHA6, EPHB1, EPHB4, EPHB6, EPS8L1, EPS8L2, ERBB3, ERGIC1, ERLEC1, EVI2A, EYA2, F10, F7, F8, FABP9, FAH, FAM163B, FAM171A1, FAM20B, FAM20C, FAM241B, FAS, FASLG, FBLIM1, FBLN5, FBLN7, FCER2, FCGBP, FCGR2A, FCGRT, FCMR, FGF2, FGF5, FGF7, FGFBP3, FGFR4, FKBP14, FKBP2, FKBP7, FLRT2, FLRT3, FOLR2, FOXG1, FOXO1, FOXRED1, FSTL5, FZD1, FZD2, FZD4, FZD7, FZD9, GAB1, GABARAP, GABARAPL1, GABARAPL2, GAGE12F, GAGE2A, GAGE2B, GAL3ST2, GALE, GALNT4, GAS1, GATD3, GCHFR, GDF15, GDF9, GFAP, GFER, GFPT1, GFRA1, GFRA2, GGA1, GIP, GJD2, GLT8D1, GLUL, GM2A, GNAI1, GNAQ, GNPTG, GOLM1, GOLM2, GOT2, GPD1L, GPR37, GRB14, GRB2, GREM1, GRN, GSN, GSR, GSTP1, GUCA2B, GZMK, H2AC11, H2BC12, H2BC21, H2BC26, H6PD, HABP2, HAPLN4, HAUS1, HAVCR2, HBE1, HBG2, HCLS1, HDHD2, HEMK2, HENMT1, HEPH, HERC5, HEY1, HHIP, HIF1AN, HLA-C, HLA-G, HMGB1, HMOX1, HMOX2, HOPX, HOXC11, HOXD4, HPD, HS2ST1, HS3ST5, HS6ST1, HS6ST3, HSP90B1, HSPA5, HSPE1, HSPG2, HTRA2, HYAL1, HYKK, HYOU1, ICA1, IFNAR1, IFNGR1, IGF2R, IGFBP1, IGFBP3, IGFLR1, IGLON5, IGSF8, IGSF9B, IL11RA, IL12RB2, IL13RA1, IL17RA, IL18RAP, IL20RB, IL26, IL33R, IL3RA, IL6ST, IMMP2L, INA, ING1, INHBB, IRAG2, IRF6, ISLR2, ITGA2, ITGB1, ITGB2, ITGB7, ITIH1, ITIH3, ITPRIPL1, ITSN1, JAM3, JAML, JTB, JUND, KCTD13, KCTD2, KDR, KERA, KIAA0040, KIR2DS2, KIR3DL1, KIR3DL3, KITLG, KLB, KLHL2, KLHL41, KLK12, KLK14, KRT19, KRTAP2-4, L1CAM, LAMTOR2, LAYN, LBP, LCN2, LCN8, LCT, LDHA, LEAP2, LEFTY2, LEMD1, LGALS3BP, LGMN, LILRA3, LILRA4, LILRA6, LILRB2, LILRB4, LILRB5, LIMD2, LIMK1, LIPG, LMO4, LPL, LRFN1, LRIG3, LRP10, LRP11, LRRC3B, LSAMP, LTBP4, LY75, LY86, LYG2, LYN, LYVE1, LYZ, LZTFL1, MAD2L2, MAGI2, MAN1A2, MAN1C1, MANF, MANSC1, MAP1LC3A, MAP1LC3B, MAP1LC3B2, MAP2K4, MAPK10, MAPK6, MARCKSL1, MARCO, MAST4, MAT1A, MATN3, MATN4, MB, MCCD1, MDGA2, MDP1, MERTK, MESD, MET, METAP1, METRNL, METTL24, METTL2B, MFAP2, MFGE8, MFNG, MGAT1, MGAT2, MGAT4B, MGAT5, MICA, MIMS1, MINPP1, MMP12, MMP14, MMP19, MMP3, MMP8, MOB4, MPZ, MRAP2, MRC1, MRC2, MRPL1, MRTO4, MTMR7, MUC16, MXRA8, MYBPC1, MYCBP, MYDGF, MYL3, MYL4, MYL6B, MYOC, MYOM2, N4BP2L2, NAGLU, NAGPA, NAIF1, NAPA, NAXE, NBL1, NCAM2, NCF4, NDRG2, NDRG3, NDRG4, NDUFAF5, NDUFB4, NECAB3, NEFL, NEIL1, NEO1, NETO2, NEU1, NEUROG1, NHERF1, NHP2, NID1, NIPSNAP3B, NMB, NNAT, NOG, NOMO2, NOTCH3, NOTUM, NPDC1, NPM2, NPS, NPTX2, NPY, NQO2, NR5A2, NRG1, NRG3, NRP1, NRP2, NRXN3, NSUN6, NT5E, NTM, NUDT21, NUP35, OAF, OBP2B, OLFML3, OMP, OPCML, OSBP, OTC, PAK6, PALMD, PAM, PARK7, PARP16, PCDH1, PCDHA7, PCDHAC2, PCDHB7, PCDHGA10, PCDHGA12, PCSK1, PCSK1N, PCYT1A, PDE1A, PDGFA, PDGFC, PDGFRA, PDIA4, PDIA6, PDK1, PDLIM5, PDYN, PEAR1, PECAM1, PET117, PFKFB1, PGLYRP2, PGP, PGRMC1, PHB2, PHGDH, PIGR, PKM, PKN1, PLA2G12A, PLA2G12B, PLA2G2A, PLA2R1, PLAC8L1, PLAUR, PLBD1, PLBD2, PLCXD3, PLOD2, PLXDC2, PLXNA4, PLXNB2, PLXNB3, PMPCA, PNLIPRP2, PNMA2, POFUT3, POGLUT1, POGLUT2, POGLUT3, POLB, POLR2C, POMK, POP7, PPIG, PPP1R2, PPP1R3B, PRDX3, PREP, PRKCI, PRKCQ, PRKCSH, PRMT2, PROM1, PRRG4, PRSS1, PSAP, PSG5, PSMB1, PSMB10, PSMB9, PTGES3, PTK7, PTP4A2, PTPN6, PTPRD, PTPRN, PTX3, PUF60, PXDN, PZP, QPCT, RAB27A, RAB31, RAB32, RAB38, RABEP1, RACGAP1, RACK1, RBM39, RBP2, RCN1, RDH16, REG4, REN, RFC4, RGMB, RIDA, RILPL1, RIPK1, RMDN1, RNASE1, RNASE2, RNASE4, RNF8, ROBO1, ROR1, RP2, RPP25L, RPS10, RSPO3, RTN1, RTP4, RTRAF, RUVBL1, S100A10, S100A11, SCARA5, SCG5, SCN3B, SDC3, SDCBP, SDF2, SECTM1, SELENOF, SELENOM, SEMA3G, SEMA4C, SEMG1, SEPTIN11, SEPTIN6, SERPINB1, SERPINB13, SERPIND1, SERPINE1, SERPINE2, SET, SETMAR, SFN, SFRP5, SGTB, SH2B3, SH3GL3, SHISAL2A, SIGLEC14, SIGLEC5, SIGLEC9, SIRPA, SIRT1, SIRT5, SLAMF7, SLC26A11, SLC3A2, SLC5A5, SLFNL1, SLIT3, SLITRK1, SLITRK4, SLITRK5, SLITRK6, SLMAP, SLPI, SNCG, SNRPF, SNX11, SNX12, SNX3, SNX7, SOD3, SPACA3, SPINT1, SPINT2, SRP14, ST13, ST3GAL1, ST3GAL6, ST6GALNAC6, ST8SIA1, STARD5, STAT1, STATH, STC1, STK3, STX12, STX2, SULF2, SULT2A1, SURF1, SVEP1, SVIP, SYNE2, SYT2, TAC1, TAFA1, TAFA5, TAGLN3, TBCA, TBCC, TCF12, TFF3, TFPI, TGFB1, TGFB2, TGFBR3, TGM4, THAP11, THBS3, THBS4, TIE1, TIGIT, TIMD4, TIMM13, TINAGL1, TJP1, TLNRD1, TLR5, TMED2, TMED9, TMEM106B, TMEM132A, TMEM132B, TMEM132C, TMEM132D, TMEM221, TMEM38B, TMEM59L, TMOD4, TMX3, TNFAIP8, TNFRSF1A, TNFRSF1B, TNFRSF21, TNFRSF25, TNFRSF8, TNFSF8, TNNI2, TNNT2, TNR, TOM1L1, TOR1AIP1, TPM3, TPPP2, TPPP3, TPST1, TPST2, TREM2, TRIM72, TST, TTC33, TXNDC11, TXNDC12, TXNDC5, TXNDC9, TYRP1, UBE2D2, UBE2D4, UBE2L3, UBE2L6, UBE4A, UBL3, UBL4A, UBQLN2, UBQLN4, UCHL5, ULBP1, UMOD, UNC5A, UNC5B, UNC5C, USF1, USP12, USP46, USP8, UST, VAV1, VBP1, VCX, VIM, VNN2, VOPP1, VSIG4, VSNL1, VTI1A, VWA2, VWC2, WBP2, WDR48, WFIKKN2, WNT10B, WNT5A, WTAP, XCL1, XCL2, XXYLT1, YAE1, YY1, ZFAND3, ZHX3, ZNF483, ZW10, ZYX

Column: 13195_2024_1612_MOESM1_ESM.xlsx-S3-Protein
Genes (148): ACP6, ADAM17, ADCYAP1, AGGF1, ANGPTL4, ARRDC3, ARSA, BMP2, BTN3A1, C1QTNF5, CAMLG, CAPG, CASP10, CCS, CD164L2, CD300C, CD68, CD69, CDH20, CELA1, CHEK1, CLCA2, CLSTN1, CNOT1, COL11A2, COL9A1, COMMD8, CRIP2, CSN2, CSNK1D, CSNK2B, CTSE, CTSZ, CYTH4, DCAF5, DEFB113, DENR, DLL3, DNAI1, DNAJB13, DPP6, DYTN, EDEM2, EID3, ELAPOR2, ENPP5, ENTPD2, EPDR1, EQTN, ERAP1, FAM221A, FBLN1, FCGR2A, FLII, FOXG1, FXYD2, GAPDHS, GJA1, GPC1, GPHA2, GPNMB, GPX5, GZMK, HECW1, HPGD, HS3ST3A1, HSPA13, ICA1, ICAM1, INPP5D, INPP5F, INS, INSL4, ITGB6, KCNRG, KISS1, KRT14, LNX1, LRRC25, MAGEB10, MATK, MMGT1, MYBPC2, NCF4, NHERF1, NR3C2, NTAN1, NUDC, ODAD4, OTUD5, PAWR, PDAP1, PGLYRP3, PIAS4, PITX2, POGLUT2, POMC, PON2, PZP, RAP2A, RASA1, RASSF2, RBL1, RGS18, RIPPLY3, RNF128, RPS6KB1, RTF2, S100A14, S100A3, SAMM50, SAR1B, SEMA3E, SENP8, SFXN5, SIAE, SLC30A5, SLC3A2, SLC41A2, SNRPD3, SPACA5, SPAST, SPATA31D4, STIM1, STK17B, SULT2A1, TADA3, TATDN3, TEC, TIMD4, TLR3, TMEM106A, TMOD4, TNC, TNFRSF25, TNNT3, TOPBP1, TPGS2, TPP1, UBE2A, ULK3, VEGFC, VGLL4, VILL, VSTM2L, WFDC13, ZNF329, ZNF843

Column: 13195_2024_1612_MOESM1_ESM.xlsx-S4-Protein
Genes (19): ADGRG5, ALPG, BNIP3, CASP2, EDN1, IL9, KLHL12, KLK11, LGR5, MAGEA8, MZB1, PAX4, PSPN, RXFP1, S100A9, SPP1, SYTL2, TAFA2, TIMD4
